Paper: PMC6437932
Gene lists read by software from the paper's tables and supplementary files (Rummagene). Names were converted to human gene symbols, whatever the organism studied; row order is not kept.

Column: 12943_2019_1004_MOESM5_ESM.xlsx-diffExp-id
Caption: Table S2 and MCF-7 cells treated with DMOG, a FTO inhibitor (GSE3188, Additional file **5**)  Table S3. Differentially expressed genes in MCF-7 cells treated with DMOG comparing to the ones treated with DMSO. (XLSX 65 kb)
Genes (515): RRAGD, GYS1, MSANTD3-TMEFF1, PRKAB2, DHX29, OSER1, MAP3K5, EPN3, INHA, SLC52A2, NDRG1, JADE2, DAAM1, SPAG4, TGFBI, HNRNPM, ODC1, CRISPLD2, FLRT3, STC2, PGK1, RPP25, SLC2A10, MCM10, ZBTB10, NAMPT, ADORA1, TXNIP, SRM, PHTF1, ATP1B1, SLC35D1, ATG3, SLC25A44, ADM, HECA, TMEM265, SOCS2, CLIC3, EDN1, MT1X, SNAPC1, BNIP3L, SRPX, ADGRE2, RNASE4, TM7SF2, FHL2, RNASEH1, SNAPC5, LOX, AKAP12, OGA, SRSF6, CA2, CD44, MET, CKMT1A, KIFAP3, LARP4, RAP2B, TNIP1, FN1, IP6K2, PPP2R2A, TRIB3, NME3, AHNAK, NFIL3, ABCF2, SRSF10, BTG1, CD55, AHR, SOX9, DUSP10, ALDOC, LARS2, ASCL1, NOL3, KDM3A, FAM47E-STBD1, RORA, FBP1, DPYSL2, SCARB1, SPOCK1, PLAGL1, C1orf115, DTNA, NCKIPSD, INSIG2, ZNF654, SC5D, POP5, MANSC1, ZNF395, B3GALNT1, ITGAE, SRSF1, SRD5A3, PFKP, WEE1, FLNB, LOXL1, GBE1, BCOR, SLC17A5, SHB, SUOX, PRKCA, ZNF185, SEMA3F, FAM114A1, TOR3A, DNM2, IGF1R, PLAUR, RUSC1, PFKFB3, TTC39A, PLBD1, LIMCH1, PMEPA1, EXPH5, KAT2B, CAVIN1, ELOVL6, S100P, PLAC8, MXI1, C1GALT1, KLF10, SETBP1, MANBA, SLC6A6, ISG20, TBC1D30, THTPA, SERPINE1, SFXN3, MBNL2, HIF1A, TIPARP, CUTC, CYREN, NDUFS6, P4HA1, S100A2, RUVBL1, GAREM1, QSOX1, YEATS2, DOLK, TUBG1, GARRE1, TES, DENND5A, THAP7, VEGFA, SPAG1, ERO1A, RLF, COX20, ITGA5, ANAPC2, RET, SPTBN1, PDSS1, IDH3A, KLHL24, PBX1, SLC29A1, BMP7, SLC2A1, SYNGR2, GPI, HMBS, RIPK4, MKNK2, PDZK1, SDC4, ALDH3B2, SGK1, SLC24A3, TUFT1, PLXNB3, AREG, MRPL12, GRB10, CCNG2, MPZL2, OLFML2A, CADM1, SLC30A1, KLF4, KLF7, POLA1, MLF1, LAMC1, CA9, CSGALNACT1, IDE, CDK7, GCH1, CDC6, ITPR1, HOXC6, ANXA9, TUBB6, PSME3, CSTF3, URB2, CEACAM5, IGFBP5, PPME1, ABHD11, FAM13A, PGM1, CDC25A, GPR137B, KRT7, SELENBP1, HLA-C, UTP20, TUBB2A, HSPH1, MARF1, HEY1, POLI, PPP1R13L, EGR1, OGDH, CCN5, EGLN1, MTUS1, ID2, NHERF1, CLDND1, HNRNPA1, CBLB, GPRC5A, ADA, TRIM13, S100A6, PANX1, EXOSC4, ATXN1, BACE2, YPEL1, RSBN1, FYN, SLC25A10, PIGA, TNS3, BMP4, SCNN1B, MGP, SPRY1, TRIM29, KLF6, SAT1, PLIN2, KYNU, KLF11, IRF6, CDK5, PER2, IGFBP3, ZNF165, EMP2, ARTN, MMP13, CRKL, CIB1, BAK1, RIOX1, CYB5A, AGMAT, NAP1L2, NAPA, CXCL12, HEXIM1, FRAT2, AMIGO3, ECE1, NMB, SLC38A6, PIM1, MKKS, EPAS1, TUBA1A, ATP6V0A2, PPP1R10, GADD45A, SLC9D1, E2F8, RPP40, KCNJ3, SAMD4A, SLC25A13, PDK1, ARHGAP29, PCOLCE2, CAPN2, OLFM1, HYOU1, SERTAD2, PUS1, ATF3, HSPA14, HGH1, PDK2, ELF3, APEH, NREP, ANXA3, SLC35C1, GPR87, LXN, RAD54B, UCP2, WDR77, HNRNPAB, TMEM45A, GDF15, ASPH, MXRA7, SLC39A8, TAF9B, CORO1A, SIGIRR, DPYSL4, RYBP, CLK3, ZWILCH, DSP, PLOD2, JUN, PRRG1, OPN3, UBE2G2, PPP1R3C, TMEM123, ANXA6, SAXO6, ROGDI, FBXL6, DCXR, VLDLR, CCDC86, F2RL1, MALL, MOCOS, KMT5A, MAP1B, SLC25A11, COG8, TMEM50B, NCBP1, LETMD1, ATG14, RAB9A, EGLN3, HACL2, ZMPSTE24, MNT, CITED2, TASOR2, PXDN, DNAJB2, SNX10, GEM, LPCAT3, BLCAP, GJA1, SASH1, DDHD2, WARS1, HIRA, ETNK2, ANKZF1, DSC2, STC1, TEDC2, CAV2, HBP1, OBSL1, BCL10, CEMIP, S100A4, GPATCH2, TYW1, LAMB3, BNIP3, N4BP3, POLR1D, VARS1, MGAT5, EGFR, SVIL, CCND3, WFS1, FNBP1L, PYCR3, ADORA2B, AHNAK2, CRELD2, CEBPA, JAK2, LOXL2, LRRC15, POLE2, HSPA2, MYBBP1A, WSB1, PLPP2, CSRP2, FOXO1, CCDC28A, TVP23B, PTPRO, CHML, DDB2, HILPDA, ATP2A3, PRMT2, BHLHE40, ALG6, DDIT4, IRS2, ENO2, AUNIP, WWC2, PLXDC2, SDF2L1, RBM14, MGST3, ANXA1, AFF1, POLR3K, SORL1, GDPD3, PDGFB, HK2, MAFF, EGR3, ITGA2, RNFT2, NGLY1, ATR, PAM, NR3C1, SULF1, PPP1R15A, FOSL1, RBCK1, PPP1R3D, MYC, TST, ZNF292, CXCR4, EFNA3, SENP3, TANC2, DUSP4, PIK3R3, PRSS23, VKORC1, FOS, TIGAR, DARS1, TMEM165, ANG, TNFAIP8, ITPKB, TELO2, SAV1, RBPJ, TSC22D2, CTNNAL1, GLRX, EPS8, SLC5A6, ALDH4A1, SLC20A1, ADAT1, FBXO16, SLCO4A1, PHLDA1, FKBP5, VEGFC, HLA-DRB1, MSL1, PPFIA4, CTPS1, MPI, ZNF84, EFNA1, SH2B2, ALDH5A1, ANGPTL4, FOXRED2, FAM162A, EDEM3, AIFM1, FSCN1, BLM, ID1, SPRR1B, AP5M1, R3HDM2, B3GNT4, TBC1D3I, PNRC1
